Paper: PMC3035032
Source: Rummagene, which extracts columns of genes from supplementary tables. Genes are given as human symbols even where the study used another organism, and not in the table's order.

Column: 2040-2392-2-1-S6.XLS-Additional_Table_2-Unnamed_4
Caption: converted into start and end positions based on the SNP positions in the March 200**6**  Additional File 6Table S2: RefSeq genes overlapping linkage disequilibrium (LD) blocks identified by Genome-wide Association Study - Noise Reduction (GWAS-NR). Every LD block identified by GWAS-NR and haplotype analysis with a P-value < 0.05 and that overlaps a gene in the RefSeq database is listed with the chromosome start and stop position, the length in basepairs of the LD block, the minimum GWAS-NR P-value of the block, and the RefSeq name of the gene(s) that overlap the block  Click here for file
Genes (367): LGR5 ADAMTS12 COL27A1 ATXN1 ABR SYNE1 DFFB NFIB MSI2 SCD5 PRDM6 SORBS1 NPHP4 SLC16A7 RGL1 PGPEP1 PRKN KCNN3 PTPRK PANK1 CALD1 METTL24 SETD7 FOXN3 AGBL1 PDE2A AUTS2 SLC13A3 CACNA1G RASGEF1C KCNJ4 NOSTRIN ASB7 GRIK2 PPP2R2B VWA8 PLS1 SCARB1 BBS9 SPON1 CDH4 OR51E2 CDH17 CADPS ELOVL6 UBE2QL1 EQTN UTP25 MTRF1 PRDM12 IMPG1 TAFA4 STON1-GTF2A1L NTMT2 ZFHX3 FAIM2 RNF181 PDZD2 DGKG EYA1 KCTD8 PRKCA LARGE1 NAB1 SLC6A13 SPATA6L EML6 BNC2 PRDM16 SP140 SRL ADARB2 NEDD9 GLB1L3 SPATA16 IFI27L1 PIK3C2B RIMBP2 SH2D3A JARID2 GP2 HPF1 ESRRG RBFOX1 CNTNAP2 KIF26B KALRN SGK1 NTM MACROD2 TPK1 TMEM135 CEP128 BFSP2 CUX2 CCSER1 ADGRG1 NT5C3A DMAC1 CRISPLD2 FER CDH13 DGKI SLC24A2 DMRT1 STK32B CREB5 BHLHE40 AFTPH CGNL1 EFCAB11 THAP2 MAFF CNGA3 NIBAN2 DCHS2 RAP1GAP2 PSD3 SLC9A9 ATP9B MBD5 GPR149 NID1 DLGAP2 SDCBP2 MCC ARHGEF28 STK33 PARVA TSHR FREM1 RFTN1 ACTL8 SYNPR F13A1 KLHL29 SCARA3 SLCO2A1 NRDC RASGRF2 NPAS3 PTPRG TENM2 PALM2AKAP2 PACRG ETV3L PARD6G SLC16A12 SLC17A9 ZNF519 RORB FAM13A KCTD1 XIRP2 PEX5L ADAMTSL1 TMCC3 ITGAE ALK ANKRD34C DNAH17 KIAA1217 NAALADL2 TM4SF18 TNIK ZFC3H1 DNM3 KCNQ1 GUCA1C TGFBR3 KCNH7 TEAD1 PARD3 MAP3K8 CSF2RB SLC38A4 PDLIM3 AMPH TMED3 RNGTT MYO10 INPP5D ITGA2 PTPRT MBOAT1 GPC6 GDNF CTNND2 MICAL2 HSD17B13 HIPK2 ZNF618 LURAP1L ZNF516 ADGRL3 SERPINE2 SKI KIRREL3 SGCZ GNG2 SLC24A4 MORC1 NCAM2 ADGRF1 WWOX IQGAP2 IQCF1 FGF14 EPSTI1 GRM3 SULF2 SLC7A7 KCNQ5 NRG3 PGCKA1 DAB2IP COL13A1 NTNG2 OSGIN2 FLT3 BICD1 CSMD1 GABBR2 APBB2 PLPP4 CRYBB2 SRGAP3 GDF10 ASTN2 SLCO5A1 CHRNB4 PCBP3 RIMS1 CPVL FRS3 RGS7 TENM4 HSD17B11 MEIS2 TSPAN9 ASIC2 NMNAT3 GRK5 FMN2 EPS15L1 CAMTA1 PEBP4 FSD1 TLCD4 GARNL3 SYT6 COL19A1 FYN CDYL2 SYN3 SLC27A3 DOK6 PDE4D RTN4RL1 CACNG4 GALNT17 GNPTAB MARCHF2 KRT79 SHISAL1 PCDH9 OSBPL6 MYOF FSTL4 IGSF11 PLXDC2 GALNT13 MTMR7 NRXN1 IGSF21 DNAH11 AQR PROK1 RYR2 XKR6 DOCK8 PATJ RAB11B KCNIP4 ADAMTS18 LRRTM4 MYO16 CERS6 GPR176 RBFOX3 LMNTD1 ARHGAP40 CCNY CDC42EP4 PTPRD SACK1B CNTN3 NUDT9 KIFAP3 ATP8A2 IL17RA HDAC9 PIWIL4 OVCH2 C1RL PALD1 THSD7A TMEM132D CNTN5 PTPRN2 RGS4 PUM2 TYR RBMS3 CTNNA2 PRKAG2 MYRIP GCNT1 PRELID2 FHOD3 TOX SIX3 ZNF423 SORCS1 OPCML PLA2G6 JPH2 ELMO1 TAF1C MRPL58 NTRK3 MYH15 DDAH1 CACNA1I TUSC3 TAMM41 SEMA4D CACHD1 PPM1H MFSD6 AADACL2 NFIC CLEC2A FBXO32 DHRS3 CAAP1 RNF111 IFIT3 COMMD10 CACNA2D1 KCNIP1 BACH2 TOX2 LRMDA DNER USP13 GPM6A GCOM1 KCND3 ANTXR1 TMEM132C EPAS1 PTGER2 DPP6 GLB1L2 PDK4 MYH13

Column: 2040-2392-2-1-S8.XLS-Additional_Table_4-Unnamed_2
Caption: into start and end positions based on the SNP positions in the March 2006 (NCBI36/hg1**8**)  Additional File 8Table S4: Autism candidate genes identified by Genome-wide Association Study - Noise Reduction (GWAS-NR). A complete list of reference sequence (RefSeq) genes either overlapping or nearest to every LD blocks with the P-value of either the overlapping or nearest block  Click here for file
Genes (804): GPR26 IRF2BPL KRT75 UBE2QL1 OPCML LPIN1 MCC CWC22 DPT SOX14 ARAP2 SLC39A10 TMPRSS15 OSGIN2 GRM3 TXNDC16 TTC32 DMAC1 ABCA13 GRIK2 KLF12 ARID1B DSPP RHOB KIF21A KLF14 TSHR RAP2B SVIP TNIK FER CAMTA1 TAMM41 ZNF516 CNGA3 MICAL2 KCNG1 CACNA2D1 NAB1 CREG1 ERCC4 MARCHF2 ZEB2 JARID2 NTMT2 ANXA1 SQOR VEPH1 SLC4A3 NRXN1 TBX5 DCHS2 PCDH18 GALNT13 LRIG3 CD93 SLC6A13 ZNF396 ADARB2 PTPRG PACRG MYC C4orf50 OCA2 AMIGO2 CTNNB1 HIPK2 LEPROT RTN4RL1 SPRY2 CDH4 CIBAR1 KCTD1 FBXO33 CREB3L1 ARMC2 COL6A1 PTPRT GCNT1 ARHGAP40 HIP1 SAMD7 CHD7 GPM6A STK33 HSPA4 DFFB TMED3 KRT79 CCL1 EN2 GATAD1 TAFA5 TCL1A RGL1 AUTS2 ZNF618 CREB5 ADAMTS18 LHFPL4 CADPS PARD3 PRKN SORCS1 CDYL2 NTRK3 CEP162 GRM7 PBX3 DOK5 CEP128 OVCH2 DOK6 ATF6 JAG1 TLR4 MAT2B SYT6 SLC10A2 SEH1L MYPOP IRX2 SEMA5A MCTP2 STX2 BTBD16 RASGRF2 GALNT17 FTMT PEX5L CPSF4L RD3 WRN MTRF1 RFC3 GP2 CAAP1 CEMIP2 CPVL GMPS KAZN PLA2G6 FLT3 TBC1D22A CTNND2 WIPF3 KLHL8 RIMS1 IRS2 FGF23 SKA1 KCND3 PEBP4 DNAH11 ZFP42 CSF2RB TRAPPC9 NFIC BICD1 SKI PGPEP1 SCARB1 KCNIP4 ACTL8 NID1 GUCA1C GOT2 ST6GALNAC3 RNGTT IPO11 ZNF622 CDH11 LEPR HSD17B13 ACOX3 TMEM18 EPS15L1 ZNF519 STX16 CCSER1 MLLT3 TIGD2 BNC2 COL13A1 RYR2 MYH15 PRKCA RBFOX1 DNM3 SPATA6L SGCD PFKP FLRT2 HLA-C ANKRD22 DMRT1 ADAMTSL1 SLC16A7 NPAS3 STON1 CLVS1 CPNE8 MPND PHLDA3 TMX1 CHRNB4 KIRREL3 CDH20 LMNTD1 ALK LARGE1 EYA4 METTL24 TMEM132B PARVA TENM4 PLPP3 ZMYND11 DYNLRB2 LINGO2 RTP4 TENT5B RMI1 RFK PTEN KIF26B NDUFAF6 IL17RA TYR SVIL CSMD1 SRGAP3 GARNL3 TSHZ2 MAFF ETS1 EFCAB11 SLC24A4 STON1-GTF2A1L PTPRN2 ARRDC3 FAM114A1 RPRM ATXN1 RGS7 GTF2A1L ZPLD1 NTM AADACL2 AFTPH PRR15 STK32B MRPL58 HDGFL1 MSI2 TPK1 CHD1L SAFB SH2D3A SPEF2 AGBL1 PTK2 ISX TGFBR3 TBX15 SUCLA2 PCDH9 DOCK1 ZNF24 KCTD12 FAT4 TMEM132C TFAP2C NRG3 GLB1 CUX2 MAP3K8 SPAM1 ADAMTS12 LGR5 P2RY1 SLC27A3 CLP1 SPATA13 GRK5 FAR1 EYA2 NR3C2 IGFBP7 ANTXR1 LRATD2 EPSTI1 ANKRD34C ZFC3H1 MN1 SLC24A2 EBF1 RGS4 WWOX KCNMA1 FBXO32 NR2F2 LRRTM4 CHD1 RAI14 RUNX1 FRG1 C9orf40 CRISPLD2 OSTF1 ICOS BACH2 RND3 ERICH4 GRIK4 PTGS2 HACD2 IQGAP2 SCP2D1 SLCO2A1 MAP3K1 SERPINE2 GNG2 SETD7 CTNNA2 NRP2 GDF10 DHX36 ZFP36L2 ELMO1 MAGI1 NOL4L FGF14 PLPP7 GCOM1 EML6 RAB11B TRPC3 RIMBP2 PLPP4 CYRIA ANKRD7 NR0B2 ONECUT1 CACNG4 LYST MTPAP LAMTOR5 ZNF236 NKX6-1 GPATCH3 INPP5D RGMA DOCK8 KCNIP1 GRAMD2B CDCA7 FYN SGK1 LRATD1 TEAD1 DNAJB6 SP140 SYNPR RUNX1T1 GPR149 AMPH HS6ST1 POFUT2 TMEM174 RPS29 RNF111 PTX3 EQTN GLT6D1 PKP4 SEZ6L STAP2 CNTNAP2 SLX9 CDH13 JPH2 IFIT3 SULF2 BCL11A NFE2L3 IRF8 KCNK12 PCARE SOCS2 PRDM6 CTSD KRT20 CKAP4 MTMR7 CCL26 PREX1 IMPG1 BPNT2 AIRE TLCD4 NETO1 COL22A1 BBS9 CCKBR GJD4 PALD1 TMTC2 RNF19A KCNQ1 PELO SPACA7 HNF4G TSHZ3 TBL1XR1 ADRB2 ZNF326 COXFA4 CACHD1 MGAT4C FOXN3 ITGA2 TMEM171 SHISAL1 GABBR2 ADGRL2 F3 RFTN1 PDLIM3 NFIB VWA8 ALCAM FUT9 CRYBB2 ASIC2 SLC30A1 GPC5 LRMDA C10orf71 NPHP4 RBPJ CRIPTO CCNY RASGEF1C DAB2IP AUH RP1L1 ATP8A2 MATN1 PUM2 ASB7 NUDC LRRIQ3 SLCO5A1 THAP2 SPON1 PRELID2 RBMS3 PFDN4 MBOAT1 SPATA16 CTNND1 CELF4 DCLRE1C CXCR4 ETV3L LURAP1L IGSF11 ATOH8 NTPCR LAPTM4A NGF EXOC2 PTPRM VPS13A MEIS2 SLC7A7 MYH13 WSCD1 HS3ST3A1 CIT PTGER2 PDZD2 EYA1 TAFA4 GATA3 KCNQ5 ZSCAN30 PCBD1 SPRY4 UNC5D CSMD3 RNF181 PROK1 PDK4 SLC9A9 COMMD10 TRIB2 C10orf67 CDC42EP4 TMEM135 PIK3C2B SLC17A9 ATP9B UBE2E2 IGSF8 ANKRD44 WDR72 PRDM1 EDEM1 PLET1 CGNL1 PLXDC2 ZDHHC21 NECTIN1 RHOBTB3 DNER CTNNA3 TAF1C MAGI2 CNTN3 PPP2R2B SNCAIP SEMA4D CACNA1G GPC6 ST18 PAX8 PCSK6 PPM1H ASTN2 RUSC2 SLC13A3 TOX2 AGTPBP1 RCOR1 KDF1 SUGCT MITF OR51E2 MYRIP TPH2 MACROH2A1 AQR SLC38A4 LIPM CCDC81 CYLD BHLHE40 RAD23B FAM13A RBFOX3 CIMIP5 COL11A1 SEL1L XKR6 SGCZ PLEKHA1 EDIL3 FAM3D SIX3 F13A1 XIRP2 KCNH7 NCAM2 FSTL4 COL27A1 DGKI LRFN5 STX18 COBL ADGRF1 NOVA1 NUDT9 EPAS1 DMRTA1 DDX18 PTPN1 PANK1 NCK2 PATJ GLB1L3 FOXL1 PGCKA1 BFSP2 PTPRD SCARA3 PRDM16 MAP3K7 CLDN23 PDE2A UTP25 ZHX2 DNAJC15 THSD7A MACC1 APBB1IP CDH17 C1orf50 SVBP PITRM1 OAT ITGA9 STXBP5 CRHR2 NOSTRIN GLB1L2 NEDD9 KCNJ4 FGF3 FRS3 ZNF423 PNRC1 FOXG1 CDH2 MACROD2 LEKR1 ABR HDAC9 SEMA6A OR9Q1 CHD6 NTNG2 HS3ST1 ITGAE KIAA1217 ABI3BP TSPAN9 SAFB2 ZNF441 TOX EFR3A GSDMC TNS1 COL19A1 C1RL ARHGEF26 HPF1 PIWIL4 PTPRK SLC35H1 TMEM132D SPATA9 LZTS1 RORB DHRS3 SYN3 ADNP2 STK35 EVX1 OSBPL6 ETAA1 GDF6 SLC2A10 FMN2 NT5C3A SCD5 ROBO2 UBL3 POU3F2 PLA2G4A MEIG1 PCBP3 SOBP PLXNC1 GDNF PARD6G NUP35 LYPLAL1 SLC16A12 SACK1B RAP1GAP2 DYSF IQCF1 MBD5 PDE3A TUSC3 SERPINB1 KCTD8 FBLN2 GATB CDH19 UBASH3A SLC8A1 MYLK BCL6 MYO16 SLITRK5 HDAC4 CDYL NRDC ZFHX3 MTHFD1L PCDH20 NAALADL2 FSD1 TG KALRN DNAH17 HSD17B11 ELAVL2 KLHL29 PLEKHF2 CEACAM21 DGKG SYT3 ELOVL6 RTN4R TENM2 PALM2AKAP2 CADM2 GPR176 RIPK2 DPH6 APOB FRK NMNAT3 RTL6 ST8SIA4 SMOC2 TLE4 FAIM2 ADGRL3 FOXD2 GNPTAB KRT23 PCDH7 FGFR2 SDCBP2 ARHGEF28 LHFPL6 APBB2 TM4SF18 CA10 MGMT USP13 MYO10 NIBAN2 MFSD6 TMCC3 IFI27L1 TRIQK C4orf33 DLGAP2 GALR1 TUSC1 ESRRG RASSF9 KCNN3 CHRNA9 FREM1 SYNE1 SLA DPP6 SC5D CDH8 PRKAG2 KIF4B ADGRG1 CNTN5 CALD1 SORBS1 THRB USP10 CACNA1I CYYR1 CHRM3 BOD1L1 PRDM12 GINS3 MORC1 DNAJC11 SYK PLS1 CLEC2A TNP1 PDE4D ZBTB43 DDR2 COXFA4L3 CERS6 PRDM9 IGSF21 NKAIN3 SRL TRARG1 FAT1 PSD3 C6orf118 KIFAP3 ADRA2C PRSS58 SLCO3A1 ACKR3 MAF FAM43A DDAH1 HELT TRNP1 MYOF FHOD3 YPEL4 CDH9 FSTL5

Column: 2040-2392-2-1-S7.XLS-Additional_Table_3-Unnamed_4
Caption: the nearest RefSeq gene using Galaxy [45]. The distance to these nearest genes averaged 41**7**  Additional File 7Table S3: RefSeq genes nearest to linkage disequilibrium (LD) blocks identified by Genome-wide Association Study - Noise Reduction (GWAS-NR). Every LD block identified by GWAS-NR and haplotype analysis with a P-value < 0.05 that does not overlap with a gene in the reference sequence (RefSeq) database is listed with the chromosome start and stop position, the length in basepairs of the LD block, the minimum GWAS-NR P-value of the block and the RefSeq name of the gene(s) that is nearest to the block  Click here for file
Genes (468): VWA8 RFC3 TCL1A C4orf33 KIF4B NKX6-1 RNF19A FTMT EDIL3 RBFOX1 DDR2 GJD4 CTNNB1 PCBP3 WRN KRT20 FBLN2 EN2 ABI3BP RMI1 CPSF4L ARMC2 PTGS2 MAP3K7 NFE2L3 TENT5B TLR4 SOCS2 GLB1 ADAMTSL1 CEMIP2 IGSF11 PLXNC1 DMRTA1 ATF6 UNC5D SPEF2 RTP4 TMEM132C SPACA7 RUNX1T1 CTNND1 GRAMD2B LRATD1 EFR3A NKAIN3 NCAM2 GOT2 CYRIA FLRT2 KRT23 SQOR ZNF441 SEMA6A STK35 NCK2 TXNDC16 COL11A1 SERPINE2 EYA1 GPC5 DNAJB6 FRK SLC38A4 ELAVL2 STX2 FAT1 LRATD2 LPIN1 DHRS3 HSD17B13 P2RY1 WSCD1 CHD1 TMEM18 OR9Q1 MAGI1 CD93 HS3ST3A1 AMIGO2 PKP4 RUNX1 KIFAP3 ZMYND11 ADRB2 RCOR1 TRARG1 RTN4R CDH4 SERPINB1 ICOS SETD7 IMPG1 UBL3 BNC2 UBE2QL1 CDH9 NOVA1 PTPN1 EBF1 CEACAM21 PLEKHA1 ST18 DDX18 SOX14 HNF4G ZNF326 GPR26 TMCC3 AGTPBP1 ZNF622 PFDN4 MYH13 MN1 KIF21A RTL6 PRDM1 ANXA1 EDEM1 FGF23 SACK1B CPNE8 SLC35H1 SLC30A1 ETS1 SNCAIP DYNLRB2 CXCR4 CELF4 PLEKHF2 TMEM135 MTHFD1L MATN1 LHFPL6 SPRY4 BCL6 BCL11A LHFPL4 ACOX3 GATA3 CIT PLPP3 CCDC81 COXFA4 IPO11 STX18 ISX CTSD RP1L1 TNP1 NETO1 SEMA5A AQR GRM7 TMEM132B HIP1 CLDN23 SCP2D1 EVX1 SLC10A2 CDH11 CIBAR1 COL22A1 PHLDA3 MCTP2 ZPLD1 PCSK6 CDCA7 ITGA9 PRR15 CREB3L1 ARHGEF26 COBL NOL4L DPH6 ARRDC3 FRG1 F3 KCTD12 APBB1IP RAI14 ST6GALNAC3 KCNMA1 DNAJC15 RPS29 PCBD1 STX16 PLET1 CDH20 PTGER2 CWC22 CDH13 HDAC4 RGMA DPT CA10 ADGRL2 SYT3 FSTL4 OAT RYR2 PCDH9 NTPCR STXBP5 FAM3D IRX2 NFIB AUH PDE3A TRIQK GALR1 HS3ST1 PLA2G4A KCNK12 SPATA9 MACROH2A1 EYA2 EXOC2 GNPTAB CRHR2 CTNNA3 LMNTD1 TMTC2 RAP2B SLX9 SMOC2 MAT2B CHRM3 LYST CDH2 SPRY2 ZBTB43 SEL1L ZDHHC21 DNAJC11 SLCO3A1 LRRIQ3 LRIG3 GPM6A CHD1L PFKP FGF3 LYPLAL1 TAFA5 CDC42EP4 RHOB OCA2 VPS13A FAM114A1 ADGRF1 PREX1 MYO16 LEKR1 PELO NAALADL2 ERICH4 TBX5 GATAD1 HS6ST1 CADM2 CIMIP5 NECTIN1 SVIP OSBPL6 LAMTOR5 ETAA1 AMPH C9orf40 ADNP2 TMX1 TPH2 TMED3 RD3 CDH8 SPATA13 SPAM1 SEH1L CSMD3 PCDH20 FAM43A TBC1D22A TRIB2 MAF MAGI2 CRIPTO ROBO2 DYSF SUCLA2 PRKAG2 TFAP2C TLE4 KAZN MITF IRF2BPL UBASH3A CHD6 MYPOP TBX15 NPAS3 UBE2E2 ARAP2 CDYL PTPRM SLC8A1 XKR6 TMEM174 TTC32 RBPJ CREG1 CLP1 IRF8 NR3C2 PLXDC2 KLF12 RND3 NRP2 MYC THRB DOCK1 NTMT2 C10orf67 ERCC4 ONECUT1 CNTN5 CLVS1 TSHZ2 HDGFL1 MGMT GLT6D1 POU3F2 GDF6 FGFR2 PLPP4 HSPA4 PANK1 ZNF236 TENM4 PCDH7 KCNG1 TBL1XR1 WIPF3 BPNT2 ADGRL3 NDUFAF6 FUT9 COL6A1 CYYR1 APOB PBX3 NUP35 SCARA3 CCL1 GRIK4 MLLT3 ACKR3 RBMS3 SC5D RIPK2 CDH19 CKAP4 USP10 ATP9B PTK2 EYA4 TIGD2 SUGCT TSHZ3 ARID1B ATOH8 LINGO2 MACC1 SIX3 IGFBP7 MGAT4C ADAMTS18 BOD1L1 ZNF516 MTPAP NGF PNRC1 RASSF9 PITRM1 ZHX2 SP140 FBXO33 JAG1 RHOBTB3 HLA-C OSTF1 PCDH18 PRDM9 CYLD SGCD ANKRD7 LRFN5 PCARE GCNT1 HELT ZFP36L2 SOBP TRPC3 KLHL8 SLC4A3 NR2F2 MAP3K1 TUSC3 FAT4 PUM2 ALCAM FOXG1 WDR72 IGSF8 SYK TMPRSS15 C6orf118 ANKRD44 GSDMC GMPS BTBD16 TMEM171 SLITRK5 KLF14 FOXD2 LZTS1 ABCA13 PTEN SGK1 AIRE TYR CHD7 GINS3 DDAH1 SVIL TUSC1 ST8SIA4 SLC39A10 SLC2A10 AFTPH GATB CHRNA9 TPK1 RAD23B TRAPPC9 PSD3 PLPP7 ZNF423 KRT75 CEP162 ZEB2 CCL26 C10orf71 FSTL5 ADRA2C RPRM OPCML CCKBR DOK5 TNS1 PRSS58 SKA1 C4orf50 OSGIN2 FAR1 FOXL1 LAPTM4A DSPP ZFP42 IRS2

Column: 2040-2392-2-1-S9.XLS-Additional_Table_5-Unnamed_2
Caption: transcription. Table 3 presents a summary of these genes by functional category. Additional File **9**  Additional File 9Table S5: Autism candidate genes [Genome-wide Association Study - Noise Reduction (GWAS-NR)] having known roles in neurite outgrowth and guidance. A list of autism candidate genes with known roles in neurite outgrowth and axon guidance followed by a comment on molecular function and PubMed identifications of supporting literature  Click here for file
Genes (125): PTPRG DLGAP2 PREX1 MAGI1 ITGA9 NTNG2 FRS3 STXBP5 FOXG1 STX16 RTN4RL1 NTM PPP2R2B MAP3K1 PLA2G4A CTNND2 CIT CACNA1I AMIGO2 CTNND1 CNTN3 SEMA6A RTN4R IRS2 TENM4 SYT6 NRG3 FGFR2 CDH4 MICAL2 NTRK3 RGMA PIK3C2B FER SEMA5A UNC5D ALK BCL11A SOCS2 ELMO1 DNER LEPR STX2 NRP2 MYLK CALD1 CDH2 SGK1 PTEN PARD6G PTPRT DOK6 PARD3 RYR2 RND3 F3 MAGI2 NGF PDE3A FYN KALRN PALM2AKAP2 APBB1IP MAP3K7 DGKG NEDD9 CACNA1G PTPRD CDH8 CDC42EP4 OPCML IQGAP2 PTPN1 FLRT2 DOCK8 PTPRM CNTN5 PRKCA PLA2G6 WIPF3 TENM2 PLXDC2 EN2 PKP4 NCAM2 MAP3K8 FRK CTNNB1 DCHS2 COBL PARVA PTK2 NFIC ARHGEF28 ROBO2 DOCK1 CTNNA2 ADGRG1 NECTIN1 PPM1H FAT1 RBFOX1 CXCR4 CNTNAP2 FUT9 ALCAM SPRY4 SEMA4D CDH11 GDNF SRGAP3 EBF1 LZTS1 NRXN1 NCK2 NKX6-1 SLITRK5 PLXNC1 CTNNA3 PUM2 NID1 SPRY2 DOK5 SOX14 KIRREL3

Column: 2040-2392-2-1-S10.XLS-Additional_Table_6-Unnamed_2
Caption: by functional category. Additional File 9 presents annotations for these 125 candidates. Additional File **10**  Additional File 10Table S6: autism candidate genes [Genome-wide Association Study - Noise Reduction (GWAS-NR)] having suggestive roles in neurite outgrowth and guidance. A list of autism candidate genes with presumptive roles in neurite outgrowth and axon guidance followed by a comment on molecular function and PubMed identifications of supporting literature  Click here for file
Genes (104): FGF23 EDIL3 DAB2IP STK35 CDH19 AUTS2 GPM6A ARHGEF26 MEIS2 DGKI RUNX1 PACRG ARMC2 ACTL8 ITGA2 PCBP3 PSD3 CREB3L1 TNS1 MYPOP PALM2AKAP2 FGF14 DDR2 PCDH9 PCDH7 PLPP4 NRDC SLC9A9 JARID2 SLA PTPRK LRMDA MCC HIP1 CDH20 THSD7A AGTPBP1 RHOB NR2F2 SDCBP2 LRATD1 KCND3 PATJ FSD1 DNM3 PCDH18 EVX1 SYT3 ACKR3 SH2D3A CDH9 STK33 XIRP2 ABR RAP1GAP2 STAP2 ANTXR1 PLS1 TRAPPC9 GNG2 RASGRF2 SMOC2 LRFN5 FGF3 TGFBR3 KLHL8 RAP2B RD3 MYO10 FLT3 CREB5 NUDC FAT4 FMN2 SYNE1 GLB1 ITGAE ADGRL3 LRIG3 TUSC3 GPC6 CA10 CDH17 CSMD1 ASIC2 PCDH20 IGSF8 PLEKHA1 PLPP3 PDLIM3 PLEKHF2 CREG1 MYO16 ARHGAP40 KIFAP3 SVIL RAI14 TNIK FHOD3 CGNL1 CSMD3 CKAP4 CDH13 ARAP2
